Paper: PMC5622119
Source: Rummagene, which extracts columns of genes from supplementary tables. Genes are given as human symbols even where the study used another organism, and not in the table's order.

Column: jhg201761a.nxml--Nearest_Geneb
Caption: The top-ranked SNPs obtained from the meta-analysis of GWAs for facets are presented in **Table 2**  Top-ranked results from the meta-analysis of SNP-based associations for facet-level traits of neuroticism.ITPR1BBS9CYSLTR2MIR548H3WNT7APPARGC1BFGF10LOC102467213LINC00640FHITDDR1LOC645949MIR3169PKP1VGLL4LOC101928449ATP10BKSR2PTPRDEFCAB5RYBP
Genes (15): ATP10B BBS9 CYSLTR2 DDR1 EFCAB5 FGF10 FHIT ITPR1 KSR2 PKP1 PPARGC1B PTPRD RYBP VGLL4 WNT7A
